Paper: PMC3861577
Source: Rummagene, which extracts columns of genes from supplementary tables. Genes are given as human symbols even where the study used another organism, and not in the table's order.

Column: ol-07-01-0131.pdf-1-Gene_name
Genes (5): EGFR, GFAP, PRG3, PROM1, TUBB3
